Gene lists read by software from the paper's tables and supplementary files (Rummagene). Names were converted to human gene symbols, whatever the organism studied; row order is not kept.

Genes (18): CNDP2, EPB41L3, IFI44L, IFI6, IFITM3, IRF7, MX1, MYOF, NPC2, OAS3, PSMB9, PSME1, RHBDF2, SCO2, SERPING1, UBE2L6, VAMP5, WARS1
Column: SIM-44-0.nxml-TABLE_1-Gene

Genes (68): ADAP2, ADAR, AFF1, AKR1A1, ALDH1A1, ALDH2, ARSB, ATP1B3, BST2, CEACAM1, CNDP2, CYBB, DHRS9, EIF2AK2, EPB41L3, GBP1, GBP2, GCH1, GNS, GSDMD, HERC5, IFI35, IFI44L, IFI6, IFIH1, IFIT3, IFITM1, IFITM3, IRF7, LY6E, MAFB, MICB, MT2A, MX1, MYOF, NAGK, NOD2, NPC2, OAS1, OAS2, OAS3, OASL, P2RX7, PSMB10, PSMB9, PSME1, RBCK1, RHBDF2, RSAD2, RTP4, SCARB2, SCO2, SERPING1, SHTN1, SQOR, SRBD1, STAT1, STAT2, TBC1D2B, TLR7, TNF, TNFAIP6, TRIM21, TYMP, UBE2L6, VAMP5, WARS1, XAF1
Column: SIM-44-0-s001.pdf-16-Gene

Genes (69): AIM2, ANKFY1, ASGR2, ATF3, ATF5, ATOX1, BLVRA, C1QB, CALCOCO2, CD300A, CTNNA1, CXCL10, DDX60, DENND1A, DHX58, DPYD, DRAM1, DRAP1, DUSP3, DUSP5, EMILIN2, FAM111A, FGR, HERC6, IFI44, IFIT1, IFIT2, IRF1, IRF2, IRF9, ISG20, KCNJ2, KYNU, LHFPL2, LILRB2, MSRB2, MTMR11, MX2, NFKBIE, P2RY14, PANK2, PARP12, PHF11, PLAGL1, PLEK, PLEKHO1, PLSCR1, PSMB2, PSMB8, PSTPIP2, RIGI, SAMD4A, SLC2A6, SLC6A12, SNTB1, SORT1, SP110, SP140, SPATS2L, SRC, STX11, TDRD7, TENT5A, TFIP11, TIMM10, TNFAIP2, TRAFD1, TRIM5, UNC93B1
Column: SIM-44-0-s001.pdf-17-Gene

Genes (68): ACOT9, ACSL5, ACTA2, APOBEC3G, APOL6, ASCL2, ASGR1, BID, BTN3A3, CASP5, CASZ1, CD300C, CD40, CD74, CDC42EP2, CTRL, CTSL, CTSS, CUL1, DECR1, DMXL2, DPYSL2, ETV6, ETV7, FAR2, FCN1, FFAR2, FYB1, GADD45B, GAS6, GSTK1, HEBP1, IFI16, IL12RB1, IL15, IL18BP, ILK, IRF5, KCNMB1, KLF4, KPNB1, LILRB4, MICU1, MRPL44, MYD88, NUCB1, OGFR, PARP3, PLAAT4, PLAGL2, PML, PSMA5, REC8, RIPK2, RNF114, RRAS, SCPEP1, SEC24D, SLC20A1, SLC27A3, SLC7A7, TAPBP, TAPBPL, TCN2, TMEM140, TNS3, TOR1B, TRIM22
Column: SIM-44-0-s001.pdf-18-Gene

Genes (12): BTN3A1, KCNJ15, LAMP3, LGALS3BP, LMO2, LTBR, MARCO, PDK3, PSMB3, RTN1, STAT5A, ZFYVE26
Column: SIM-44-0-s001.pdf-19-Gene

Genes (10): CNDP2, EPB41L3, IFI44L, IFI6, IFITM3, IRF7, NPC2, PSME1, SERPING1, VAMP5
Column: SIM-44-0-s001.pdf-21-Marker

Paper: PMC12412727
